Paper: PMC9860303
Gene lists read by software from the paper's tables and supplementary files (Rummagene). Names were converted to human gene symbols, whatever the organism studied; row order is not kept.

Column: main.nxml--Gene_s
Caption: a nomenclature for describing genetic variants. A summary of relevant rsIDs is found in **Table 2**  Selected rsIDs (from the International Society of Blood Transfusion and the ClinVar database) for carbohydrate-based blood group systemsFUT1FUT2ABOFUT3GCNT2GLOB (B3GALNT1)A4GALTGBGT1B4GALNT2
Genes (5): A4GALT, ABO, B4GALNT2, GBGT1, GCNT2

Column: main.nxml--Gene
Genes (8): A4GALT, ABO, B4GALNT2, FUT1, FUT2, FUT3, GBGT1, GCNT2
